Paper: PMC13549962
Source: Rummagene, which extracts columns of genes from supplementary tables. Genes are given as human symbols even where the study used another organism, and not in the table's order.

Column: v1.xml-Table_1-Gene; v1.xml-Table_2-Structural_variant_classification
Genes (7): APC, PALB2, EPCAM, MSH6, ATM, BARD1, BRCA2

Column: 41431_2026_2016_MOESM6_ESM.xlsx-Table_S2-Unnamed_1
Genes (11): STK11, BRCA2, TSC1, MUTYH, MSH2, PALB2, EPCAM, MLH1, ATM, CDH1, BARD1
